Paper: PMC3262210
Gene lists read by software from the paper's tables and supplementary files (Rummagene). Names were converted to human gene symbols, whatever the organism studied; row order is not kept.

Column: bcr3035-S3.XLS-Poor_Progn-Unnamed_1
Caption: Additional file 3Supplementary Tables S8. An Excel file containing a supplementary table (S8) containing lists of probesets and corresponding information from the supervised analysis by SAM  Click here for file
Genes (178): ABHD6 ACOX1 ACSM1 ACTN1 ACY1 ADAM10 ADM AEBP1 ALOX15 ALPG AMD1 ANGPTL4 ANP32A ANXA2 APOA1 AQP3 AVEN BAG3 BEST1 BHLHE40 C1orf116 CA9 CALML5 CBFB CBX3 CCN2 CDK13 CDYL CEMIP CEP97 CHMP5 CLDN1 CLIC4 COL10A1 CRLF1 CSNK1G3 CTAG1B CTAG2 CUL4B CXCL8 CYP51A1 CYTL1 DDX31 DDX51 DESI2 DLGAP1 EDDM3B EGLN3 ELAVL2 EMP1 ENPEP ESM1 F2RL1 FCF1 FDPS FLNB FN1 FUT9 GADD45B GCNT3 GMFB GPRC5A GREM1 H1-2 H2AC8 H2BC17 H2BC3 H2BC9 H3C3 H3C4 H3C8 H4C8 HAPLN1 HES1 HIF1A HMGCR HSD17B6 HUS1 HYAL1 IBSP IDI1 IFNA2 IL13RA1 IL1RAP IL24 ITGB6 JAG1 KCNE4 KPNA1 KRT6A LAMA4 LARP4B LMX1B LOX LPA LYPD1 MAGEA12 MAGEA2 MAGEA6 MCCC2 MMP1 MMP10 MVK MYT1L NF1 NLGN4X NMD3 NNMT NOX4 NPC1L1 OTUD7B PDE4D PDK1 PDS5A PFKP PGK1 PHLDA2 PLAU PLAUR PLIN2 PPEF1 PPFIA4 PSG1 PTPN12 PTPN21 RAB3B RAB5A RBMS2 RCAN1 RGS2 RGS4 RNF141 RUNX1 SBSPON SCD SEC23A SEC24A SERPINB2 SERPINE1 SLC25A30 SLC27A5 SLC2A3 SLCO1B3 SNAPC1 SORT1 SPOCK1 SPP1 SRPX2 STC1 STMN2 SULF1 SYNCRIP TAX1BP3 TBC1D22B TGFB2 TGFBI THBS1 TIAM1 TLE6 TMEM259 TNFAIP1 TNFRSF10B TOX4 TPM2 TREM1 TRIM23 TSGA10 TTI1 TXNDC9 ULBP2 UQCRC1 VCAN VLDLR WASL WFDC1 WWTR1 ZCCHC14 ZP2

Column: bcr3035-S3.XLS-Good_Progn-Unnamed_1
Genes (21): ABAT ALDH5A1 AMY2A APOL3 BMP7 CDC42EP4 CXCL9 DOK4 FAS FASLG GPR20 GZMH IGL KCNA1 KLRD1 LPIN1 SSTR2 TRA UBD XCL1 ZNF3
